Paper: PMC10467324
Source: Rummagene, which extracts columns of genes from supplementary tables. Genes are given as human symbols even where the study used another organism, and not in the table's order.

Column: JIPS-23-294.nxml-Table_1-C; JIPS-23-294.nxml-Table_2-Unnamed_5; JIPS-23-294.nxml-Table_2-Unnamed_6
Genes (8): C2, C4A, C12orf57, C9, C6, C3, C7, C5
